Gene lists read by software from the paper's tables and supplementary files (Rummagene). Names were converted to human gene symbols, whatever the organism studied; row order is not kept.

Genes (26): ACTA2 CAV1 CCL11 CCL2 CCN2 COL1A2 CXCR4 ENG ITGA1 ITGB1 ITGB3 ITGB5 LOX PLAU SERPINE1 SMAD4 SMAD7 SNAI1 TGFBR1 TGFBR2 THBS1 THBS2 TIMP1 TIMP2 TIMP3 TIMP4
Column: 41598_2017_Article_18555.nxml--Genes
Caption: used factor analysis to investigate whether there were distinct groups of genes (factors) regulating TGFβ**1**  Factor analysis of TGFβ1-dependent fibrogenesisTGFBR1SMAD4SMAD7TIMP2PLAUSNAI1TGFBR2ITGB1ITGA1THBS1TIMP1ITGB3THBS2CXCR4LOXACTA2CAV1COL1A2CTGFENGCCL2ITGB5CCL11TIMP3TIMP4SERPINE1

Paper: PMC5762721
